Paper: PMC11880093
Gene lists read by software from the paper's tables and supplementary files (Rummagene). Names were converted to human gene symbols, whatever the organism studied; row order is not kept.

Column: 10565_2025_Article_10006.nxml-Table_2-Target
Genes (20): PIK3R2, RMI1, ZCWPW1, KLF4, PTEN, MTCH2, MLH1, KLF2, PAK2, KLF7, SIRT1, NFIX, PROK2, MAPK14, RAB3D, ATF1, EZH2, SGK3, TRPV4, SPAG1
